Source: Rummagene, which extracts columns of genes from supplementary tables. Genes are given as human symbols even where the study used another organism, and not in the table's order.

Genes (54): TRIM8, TRIM35, TRIM25, TRIM26, TRIM55, TRIM50, TRIM45, TRIM39, TRIM6, TRIM72, TRIM5, TRIM31, TRIM63, TRIM24, TRIM9, TRIM10, TRIM22, TRIM48, TRIM7, TRIM3, TRIM71, TRIM68, TRIM44, TRIM29, TRIM47, TRIM14, TRIM52, TRIM11, TRIM2, TRIM23, TRIM21, TRIM54, TRIM28, TRIM65, TRIM46, TRIM59, MID2, TRIM33, TRIM15, TRIM56, TRIM37, TRIM16, TRIM67, TRIM13, TRIM27, TRIM4, TRIM38, TRIM58, TRIM17, TRIM73, TRIM66, TRIM62, TRIM36, TRIM32
Column: MCO2-5-e790.nxml-TABLE_1-TRIM_family

Paper: PMC11554878
